Paper: PMC12179084
Gene lists read by software from the paper's tables and supplementary files (Rummagene). Names were converted to human gene symbols, whatever the organism studied; row order is not kept.

Column: fnins-19-1586550.nxml-Table_2-Gene
Genes (15): SETD2, TAOK1, NF1, KMT2E, NSD1, HRAS, CHD8, PTEN, CNTNAP2, KDM6B, MTOR, PPP2R5D, FMR1, DNMT3A, KMT5B
